Paper: PMC7485220
Gene lists read by software from the paper's tables and supplementary files (Rummagene). Names were converted to human gene symbols, whatever the organism studied; row order is not kept.

Column: Table_1.xls-Table_S1-Gene_Symbol
Caption: categories. A total of 2498 IRGs were derived from the ImmPort for this study (**Supplementary Table S1**)  Click here for additional data file
Genes (1361): IL1A, OPRL1, NOS2, CD4, UCN2, EED, TNFSF9, TFRC, APOM, KIR3DL3, GDF15, IAPP, LBP, PLXNA2, CST4, NR5A1, TMPRSS6, DMBT1, NFKB1, NRG1, VIM, CRP, OGN, CCR4, NR0B1, TNFSF13B, TGFA, PRL, FAM3B, CLEC4M, IL17A, PF4, CSH1, NOS1, BTK, GHRL, SH2D1A, PGLYRP1, C5, STC2, IL10, TAP2, PIK3CA, HAMP, ESRRG, EGF, CCL28, NFKBIZ, SDC3, IL6ST, ENG, RARB, PAK6, FGF11, BMPR2, FGF16, TLR7, PRKCQ, CXCR6, FABP12, IL17B, TNC, SEMA4C, TAFA1, IKBKG, HSP90AB1, IL17RB, PGC, NR2E1, PTGS2, HDGFL3, CCL1, LECT2, ULBP1, DEFB127, KIR2DL1, DEFB134, BST2, NFATC4, TAFA4, GAST, CTF1, PPP3R2, TGFBR3, PDF, LHCGR, FGFRL1, CRIM1, PLXNB3, PLCG2, CXCL10, UBXN1, IL36RN, SEMA3F, IFNGR2, FGF4, IGK, SFTPD, INHBE, SCTR, HLA-E, TNFRSF9, IFNE, A2M, RFXAP, TANK, TNFRSF11A, IL23R, UCN3, MAPK1, TNFRSF11B, CX3CR1, APLN, RAET1L, TEC, LCK, ADIPOR2, KL, IL5RA, NFKBIB, PLXNA1, TBK1, IL31RA, CCL11, KIR2DS5, CSF3R, TRAF3, HLA-DOB, TSHR, NR2F1, AVPR1A, APOBEC3F, VTN, LANCL1, PAK5, GPER1, FGA, ESR2, LILRB3, EDN2, NPR1, UNC93B1, RSAD2, BPIFB6, CD3E, CTSG, IL31, SHC3, IFNA14, ANGPT4, IL17D, CXCL3, LTBP2, BMP3, RAET1E, CALCA, MYDGF, ACKR3, HCK, CCL21, TINAGL1, ACVR1B, CGB5, CMKLR1, IFNA4, AVP, IL17RC, LCN15, IL16, ALB, ELAVL1, DCK, ANGPTL6, RXFP2, SEMA4D, HLA-DMA, OPRK1, PTGER4, DEFB130A, DEFB124, AVPR1B, MSTN, PPIA, MC4R, FLT3, MAP2K1, FGFR2, NR4A2, TG, IFNA8, ADM2, S100G, CXCL17, DEFB125, KNG1, GREM1, CD22, BRD8, ROBO3, CRLF3, HCST, MX1, IGF2, PDIA2, LCN9, CXCL6, IGF2R, AGRP, PGR, PSMD5, TNFSF13, CD40, TAC1, IFNL1, CD40LG, VIP, PTPN6, CCL4, JAK1, ANGPTL3, IGF1R, NR1I3, CALCB, S100A1, CXCL12, F2RL1, VAV3, SEMA5A, IKBKE, NR1H4, CMTM3, PPARG, NRG4, IL34, ACVR2A, BMP15, INSL5, TLR2, ANGPTL5, PYY, TNFRSF6B, GNRH2, SH3BP2, PIK3R3, CARD11, HTR3C, SORT1, HSPA1L, CD79B, IL24, SLC29A3, ANGPTL1, ROBO1, PRKCA, PIK3CG, ADAR, PLTP, HLA-B, FIGNL2, PTGER2, IFNGR1, TNFSF4, RHOA, CYSLTR2, FCER1G, PSMD11, MLN, IL15, SEMA5B, CXCL11, CYSLTR1, APOD, PTN, NR4A1, HTR1A, ESR1, ACVR1C, AKT3, RETN, IL1R2, SBDS, RORA, ADRB2, DEFB105B, ISG20, AR, PPP4C, ELN, CDK4, PLAU, WFIKKN1, APOH, CRLF1, HLA-DMB, CRIPTO3, CSHL1, ADA2, GALR3, NDRG1, CAMP, NMBR, FASLG, CD320, NRAS, CREB1, IL19, NR1H2, CCR10, HRG, EIF2AK2, CCL3L3, NFYB, MC2R, CD1D, S100A16, IFNA21, AGT, CCL22, HSPA2, ITGAV, CD79A, PTPN11, CSF2RB, TNFAIP3, TRHR, NR3C1, TGFBR2, TLR3, OPRD1, TNFSF12, MAVS, SEMA3D, PIK3R2, ACO1, TLR1, PLAUR, INSR, VAV2, NEO1, MAPK3, LTA, MICB, NFAT5, LTB4R, IRF5, GDF6, FGF22, BPIFA2, LCN2, S100A9, GNLY, PTH2, SHC2, GLP1R, EBI3, FLT1, CALCRL, PMCH, PI3, PDIA3, SLURP1, LTBR, NOD1, DEFB128, SKIC2, CGA, ACVR2B, IL11RA, NCK2, KLRC2, CIITA, NOX3, PAEP, IL5, GDF11, S100A5, CCL27, SOS1, IFNA10, VCAM1, PTGDS, FGF1, GRP, MAP3K14, OXTR, IGF1, EPGN, DEFB131A, TACR1, FGF5, DEFB104A, PLXNC1, TNFSF18, DEFA6, THBS1, RXFP1, PROK1, PGLYRP4, IL37, FGFR3, NPFF, KIR3DL2, NRTN, THPO, GDF7, TAPBPL, FGF7, DEFB110, SSTR2, IL10RB, SP1, CCL3L1, SEMA3G, DEFA4, FCGRT, FGFR1, RAC1, KIR3DL1, CXCL5, PTHLH, IL22, DEFB126, TNFRSF8, ARAF, AMH, SEMA6B, PF4V1, GHRH, OAS1, HFE, STC1, INHBB, PENK, LEPR, CCRL2, SEMA7A, TAFA3, GALR2, CD72, TNFRSF1A, IL20RA, GDF1, BMP4, NR2C1, DEFB105A, PNOC, TNFRSF13B, HTR3B, CRHR1, TRH, IL1R1, PRKCB, RARG, AMBN, GH2, PRLR, RXFP3, HRAS, KDR, CCL23, FABP6, ACVRL1, MR1, PROCR, LCNL1, F2R, RAC2, GHR, TCF7L2, LCP2, CHGB, CER1, PPP3CC, SLC40A1, PIK3R5, AHNAK, ESRRA, IFNL2, KIR2DS1, PDGFB, GRN, CD81, TNFRSF17, SOS2, PSMD2, ICAM2, TNFRSF19, BMP6, PSMD3, SOD1, PAK1, IFNA6, CD14, CSF2RA, SLIT1, IFNA5, CD1E, HLA-DRB1, PTGDR2, RASGRP3, ANGPTL4, NENF, PSMC6, NR1H3, IFNB1, NUDT6, PDGFA, PIK3R1, GCGR, S100A10, AQP9, BPI, PAK3, SERPINA3, PI15, IL20, MICA, IL22RA1, KIR2DL3, GDF9, CRLF2, BMP7, CCN1, EDNRB, CBLC, RABEP2, PSMD10, VDR, MTNR1A, SEMA6A, LGR5, IFIH1, CRIPTO, ANGPT1, LTBP4, PTK2B, CLDN4, REG1A, SDC4, BPIFA3, UCN, NTF4, PLSCR1, CCL2, NR3C2, LCN8, LHB, VEGFD, CGB1, ADM, CCL3, BPIFB2, CETP, GREM2, UMODL1, SPAG11B, LIFR, FGF17, NOD2, NCK1, IL38, PSMD1, TRPC4AP, PLXND1, ADIPOR1, INSL6, CSK, GDF10, ZC3HAV1L, SEMA3C, PPBP, TSHB, CSRP1, RASGRP1, HNF4A, CRHR2, SPP1, PPP3CB, TYMP, MANF, CSF1, NPPA, TLR8, PAK4, SLC22A17, TMSB15A, HSP90AA1, LMBR1L, SYK, DEFB106A, PIK3CD, HSPA1A, AEN, RFXANK, SEMA4B, THRA, TGFB3, SDC1, TNFRSF21, IL15RA, TGFB2, DEFB129, LCN1, SSTR5, HJV, SSTR1, ICOS, IFITM1, KRAS, SEMA6D, B2M, CMTM7, FGF18, VEGFA, C8G, PCSK2, ISG20L2, LEAP2, TRIM5, GPHA2, IL2RG, FSHB, CCL16, KLKB1, LEFTY2, IRF9, KITLG, TNFSF11, STAT3, IL33R, TNFSF8, MC3R, PGF, TNFRSF1B, FGF14, CCL18, IL18, FGFR4, IL1RAP, CDC42, SH2D1B, TNFRSF10D, OBP2A, LTB4R2, STAB2, RXRG, MUC5AC, S100A8, PIK3CB, LRSAM1, ARRB1, IL17RA, S100A7A, JAK2, CCR5, MIF, MMP9, NFKBIA, ECPAS, TAFA5, SLPI, PTGFR, BMP8A, NFKBIE, TMSB4X, IFNA1, BACH2, HLA-DPB1, GDF3, CD28, CSH2, SFTPA2, AIMP1, MC1R, GKN1, CTSB, TNFSF15, FABP5, MAP3K8, IRF3, IL6, PTH1R, CAT, ADRB1, AP3B1, IFNA7, ITK, ANXA6, AMHR2, NR1I2, CSPG5, EPOR, LPA, NR2E3, FGF9, ARG2, DEFB1, CDH1, IL7R, PTK2, DEFB107A, HSPA4, GRK2, C5AR1, TNFRSF12A, CXCR5, LYZ, TNFRSF4, PDCD1, IL32, BPIFB1, JAG1, FABP3, AGER, UBR1, CGB8, IL13RA1, HLA-DRB5, NRP2, CXCL8, ITGB2, TNFSF10, SECTM1, OPRM1, GHRHR, IFNL3, ACKR1, DEFB4B, PRDX2, C3AR1, HLA-DRB3, SLIT2, OXT, NR2F6, IL36G, CRABP1, BMP2, IFNAR2, CCL14, CCR3, IL36A, KLRD1, LTB, BDNF, GPR33, IL27RA, LTBP3, TMSB10, CKLF, RBP7, HSPA8, NCR3, KLRC4, HBEGF, GUCA2A, STAT1, ULBP2, TPM2, MET, GDF5, IL12RB2, S1PR2, CHGA, MASP2, FAM3D, SEMA3E, COLEC10, PGLYRP2, THRB, PSMC2, APOBEC3A, NR5A2, ICAM1, CCL8, PDGFC, ELANE, GRAP2, IL12A, S1PR1, FABP7, IL18R1, MCHR1, VAV1, CLEC11A, PPP3R1, CCL20, BPIFB3, ESM1, CTLA4, OSGIN1, CCR9, NAMPT, LALBA, CLCF1, DEFB113, PSMD13, CD1C, BTC, TSLP, CX3CL1, MALT1, NPR3, PROK2, DEFB119, MPL, IL27, AZGP1, RNASE2, STING1, IL23A, CRH, NPPB, IL13RA2, NRG2, KIR2DL2, SEMA4F, FCGR2B, HSPA6, NR2F2, FABP2, CD209, NDP, DEFB115, HGF, PPARD, MUC4, CXCL9, IFNA13, ADIPOQ, SDC2, FABP9, BPIFA1, EPO, APLNR, NFATC2, CCL13, MCHR2, PSMC1, CD74, SEMG1, DEFB106B, GHSR, KCNH2, MAPK14, SCT, FAM3C, SFTPA1, ABCC4, AZU1, NR4A3, IFNA2, BMP8B, IL21R, CD86, CMTM4, RABEP1, RORB, RBP4, CHIT1, SAA2, DAXX, CANX, BMPR1B, LGR6, AMELX, BPHL, LIF, IL13, S100A2, PDK1, IL3RA, GIPR, TAPBP, JUN, RBP5, S100A14, CTSS, IL11, DEFB116, SPINK5, IL36B, RORC, CSF3, CD3G, NR2C2, CD247, PROC, CMTM8, MDK, NOX5, EDN3, PTPRC, HLA-A, ARTN, NFATC1, GH1, S100B, PRLH, IL12RB1, S100P, LYN, S100A12, FPR2, IFNAR1, MTNR1B, RETNLB, RIGI, PPP3CA, AREG, NGFR, FGF23, RELA, HMGB1, RAC3, SOCS3, PSMD6, LAT, REG3G, JAG2, IL1RN, FPR1, KIR2DL5A, CCR8, MX2, GFAP, FGF8, SERPIND1, LMBR1, IL21, NPY, NR1D1, SLC10A2, TNFRSF14, HLA-DQA1, IL4, MLNR, CD1A, GPR17, MASP1, PRLHR, FCN2, LEFTY1, HMOX1, FCGR3B, VIPR1, IL20RB, LTBP1, IL17RE, BRAF, ZC3HAV1, CGB7, CASP3, PSMD7, PSME3, PSMD14, AKT2, ULBP3, SEMA4A, DEFB103B, MMP12, INS, CSF1R, GALP, PGRMC2, NR0B2, PPY, PLXNA3, LOC102724971, S100A3, UTS2, DES, PSMC5, PRF1, TPT1, CCL19, SOCS1, DEFB132, IFNK, MIA, PSME1, LIMS1, LGR4, SCGB3A1, DEFB114, GDF2, TRIM22, ZYX, CMA1, NCR1, SEMA3A, IL6R, CMTM5, TAP1, NOX4, KIR2DS4, HLA-C, TYK2, RBP1, NR6A1, SRC, IFNG, AKT1, CTSL, CHUK, FGF6, GCG, ADRM1, PRKCG, CCL17, PTAFR, R3HDML, IFI30, APOBEC3G, CXCL14, SAA1, IL33, NMB, DEFB123, PAK2, NRG3, FGF10, NGF, TNFRSF18, QRFP, POMC, HLA-F, SST, BMP10, SEMG2, VEGFC, APOBEC3H, MAPK8, OSTN, EDNRA, PLCG1, PRTN3, CD8A, WFDC2, ITGAL, LTF, LRP1, GIP, TGFB1, BMPR1A, TXK, PTGDR, NR1D2, TLR4, RNASE3, MPO, CCN2, IGL, IL9R, CD19, CNTFR, TRIM27, FGF12, RFX5, RNASE7, GPHB5, PLXNB2, IFNLR1, PTGER1, PTGER3, FGF20, CCL4L2, SEMA4G, RNASEL, CRABP2, TNF, COLEC12, MARCO, PLA2G2A, HTN1, CACYBP, BCL3, FABP4, DLL4, INSL4, HDGF, INHBA, PTH2R, TFR2, CYLD, CGB2, TNFRSF10A, IL2RA, MAP2K2, ACTG1, CXCL2, IL4R, S100A7, FGF2, IRF7, ADCYAP1R1, INS-IGF2, DEFA1, SPAG11A, CMTM2, CYBB, RBP2, TNFSF14, IL26, DUOX2, VIPR2, EDN1, TNFRSF10B, IL12B, HTR3A, BECN1, HTR3E, LEP, RLN1, PDGFRA, BMP5, CR2, KLRC1, CXCL1, CXCR2, IL10RA, XCR1, XCL2, DUOX1, BPIFC, NTF3, DEFB118, HLA-DRA, RAF1, GNRHR, HSPA5, FCGR3A, IL1B, OSMR, CD48, BCL10, IL17F, LGMN, HLA-DOA, CMTM1, LACRT, TNFRSF10C, TYROBP, HLA-DQB1, HLA-DPA1, CBLB, HLA-DRB4, CCK, GDNF, TCHHL1, CXCL13, S100A11, KIR2DS3, WNT5A, HTR3D, IDO1, FGF13, ESRRB, HLA-G, FSHR, TUBB3, PDYN, ILK, OSM, HNF4G, FLT4, FAS, NLRX1, CD70, GBP2, IL25, TMSB4Y, CCL24, CCL5, RAET1G, PSMD8, INSL3, PDGFRB, DDX17, CCR1, AGTR1, DEFB112, IL2, IL36R, NTS, CDNF, NPPC, CCL4L1, DCD, IL3, BMP1, GNAI1, FOS, CXCL16, CBL, KIR2DL4, IL22RA2, UTS2B, SHC4, EREG, APOBEC3C, GZMB, ORM2, INPP5D, NODAL, IL18RAP, SCG2, TMSB15B, IL17C, HSPA1B, HDAC1, CCR6, EPPIN, EGFR, IFNA17, AGTR2, C5AR2, TNFRSF13C, PSMD4, TOR2A, S100Z, FYN, ROBO2, CSF2, GNRH1, TKFC, LCN12, PDGFRL, GSK3B, HLA-DQA2, LOC105379528, VGF, TK2, ANGPTL2, CD244, IGH, FGR, ORM1, NEDD4, CD1B, SEMA6C, IFNW1, CELA1, ISG15, DEFA5, ECD, CTSE, CD3D, FGF3, BPIFB4, SYTL1, MSR1, PSME2, TEK, PSMB8, PTX3, NFATC3, PCSK1, FLT3LG, DEFA3, PLXNB1, NOX1, DEFB104B, NRP1, LCN6, KLRC3, PSPN, IL17RD, BID, CCR7, DEFB103A, CNTF, INHBC, OBP2B, LCN10, GLP2R, FURIN, PLAAT4, OGFR, RELB, CCL26, GPI, ANOS1, GAL, CXCR4, IL9, FGF19, CORT, CALR, IL7, S100A6, TAFA2, PLXNA4, SLC11A1, PTH, IKBKB, IFNA16, NCOR2, OASL, CXCR3, ZAP70, CMTM6, TXLNA, SEMA3B, CHP2, DEFB107B, ERAP1, SHC1, ERAP2, OLR1, RXRB, NCR2, IL2RB, PSMC4, DEFB121, KLRK1, PMP2, C3, RXRA, NFYC, TIE1, ACTA1, TGFBR1, BLNK, DEFB108B, PGLYRP3, PML, GMFB, IRF1, RLN2, JUND, XCL1, RARA, CD8B, PSMC3, DHX58, CALCR, MAPT, BIRC5, INHA, PRDX1, DEFB136, PPARA, TNFRSF25, S100A13, HTN3, FGF21, DKK1, CCL7, AVPR2, GRB2, GMFG, NFYA, ANGPTL7, PDGFD, CCL25, GPR32, IREB2, VEGFB, RLN3, CCL15, MBL2

Column: fgene-11-00978.nxml--Gene
Caption: PPARG and STAT3 were found to be associated with the regulation of these IRGs (**Table 2**)  Key regulated factor of OS-related IRGs in LSCC patientsRELANFKB1SP1VDRFOSPPARGSTAT3
Genes (27): ICAM1, FGF4, CLEC4M, ANGPTL1, ACVRL1, BMP2, TIE1, PPBP, FGF8, HGF, AMH, RETN, AGRP, NR0B2, SLC10A2, NPPC, EDNRB, FGF9, PTH1R, GALR3, APLN, FLT4, PTH, TNFSF12, NTS, GCGR, SEMA3B

Column: fgene-11-00978.nxml--Key_TFs
Caption: PPARG and STAT3 were found to be associated with the regulation of these IRGs (**Table 2**)  Key regulated factor of OS-related IRGs in LSCC patientsRELANFKB1SP1VDRFOSPPARGSTAT3
Genes (7): VDR, RELA, STAT3, PPARG, FOS, NFKB1, SP1

Column: Table_3.docx-0-Gene
Caption: genes (TCF21, HNF1B, and SOX2) were significantly correlated with the OS of LSCC patients (**Supplementary Table S3**)  Click here for additional data file
Genes (50): PDX1, EPAS1, FOXM1, RXRG, HOXB7, RBP2, E2F7, H2AX, FOXA2, PAX3, FLI1, TFAP2A, TAL1, SOX17, SALL4, HNF4G, CENPA, HOXC9, TFAP2C, EZH2, HOXB13, SCML2, EGR1, NFE2, HOXA9, GATA6, ERG, BCL11A, GATA2, TCF21, RUNX1T1, TP73, CDX2, LMNB1, NR4A1, EPO, EMX1, ASCL1, MYBL2, HNF1B, NR5A2, TP63, HOXC11, GATA4, CBX2, LHX2, NR2F1, NCAPG, FOS, SOX2
